Source: Rummagene, which extracts columns of genes from supplementary tables. Genes are given as human symbols even where the study used another organism, and not in the table's order.

Genes (17): CYP2E1, CXCL12, CCR7, CYP1A2, CCL5, SAA1, MYC, EGR1, ANXA1, FOS, PTGS2, JUN, CYP3A4, CDK1, CDKN1A, THBS1, IGF1
Column: mmr-17-04-5619.nxml--Gene
Caption: PPI network for DEGs was constructed with 324 nodes and 915 edges (Fig. 3, **Table I**)  Proteins with a degree ≥20, as determined by topological analysis of the protein-protein interaction networkJUNFOSMYCEGR1CDK1CDKN1ACXCL12CYP2E1CYP1A2IGF1CCR7CYP3A4PTGS2THBS1CCL5ANXA1SAA1

Paper: PMC5866002
